Paper: PMC12381119
Gene lists read by software from the paper's tables and supplementary files (Rummagene). Names were converted to human gene symbols, whatever the organism studied; row order is not kept.

Column: 41467_2025_63212_MOESM4_ESM.xlsx-SORT_print-PROTEIN
Genes (148): PIMREG, CHDH, PDIA3, PPT1, DDI2, FABP1, GSTZ1, NPC1, DPYS, NQO2, CSAD, VNN1, VMP1, HPD, PGP, RRAS, ABCB4, FKBP4, PXMP4, BAX, GPX1, NIT2, KYNU, PSMD4, SFXN1, IMPA1, MIF, NQO1, ACOT4, ERAP1, GSTO1, TSLIG1, DDAH1, MGST1, GANAB, ACSL5, ACSL1, SCRN3, CTSA, CAPZB, MTCH2, IFI30, MCAT, PNPO, PSMD1, TBCEL, ANXA7, FBXO22, RAB6A, CREG1, CD38, SLC10A1, ANXA5, AZGP1, COMT, RAP1A, UBA3, PGK1, UBA6, NCEH1, VAPB, PISD, UBA1, RAB2A, KYAT3, USO1, GSTT2, RAB10, HSDL2, MGLL, RGN, ITPA, CDIPT, RAB7A, PDIA6, APOA1, FMO1, PSMD3, MRC1, PEPD, SUOX, PSMD6, SNX3, RAB18, PPP5C, NME1, XDH, PTGES2, ADH5, EFHD2, CLIC1, TXNL1, ERP44, P4HB, DHCR7, TYRP1, GNAI2, RAB1A, LHPP, PGM1, GSDMD, CTH, PDIA4, ENPP3, RAB1B, HAGH, HACL1, ACAD9, SELENOI, GALNS, THOP1, SLC25A10, RER1, AS3MT, ANXA6, MT-CYB, XYLB, IDI1, LMAN2, CNPY2, ACTB, TPP1, NDRG1, RTN3, GPX4, CPT2, RIDA, HDHD2, CBS, TOMM22, RAB14, CDS2, RAB8A, ACTC1, SAE1, SEPHS2, CD82, HOGA1, ADA, TWF1, CYCS, BLMH, ABCB8, PON3, STBD1, CAPG, ENPP4, QDPR
